Paper: PMC3639270 (part 2 of 2)
Source: Rummagene, which extracts columns of genes from supplementary tables. Genes are given as human symbols even where the study used another organism, and not in the table's order.

Column: pone.0061547.s009.xlsx-Assou_gene_lists-MII_and_SC_common_transcripts
Genes (560): AAGAB, ABCE1, ACAT2, ACOT9, ACTL6A, ACTN1, ADAM10, ADGRA3, ADHFE1, ADNP2, ADO, AEN, AIMP2, AK6, AKIRIN1, ALDH7A1, ALG13, ALMS1, AMD1, API5, ARFGEF1, ARFIP1, ARG2, ASF1A, ASPM, ATF1, ATP13A3, ATP2C1, AURKA, AURKB, BARD1, BCAS2, BCCIP, BCL10, BCLAF1, BMPR1A, BORA, BRD7, BRIX1, BTF3, BUB1B, BUB3, C2CD5, C5orf22, CAAP1, CACYBP, CASP6, CBX1, CBX3, CBX5, CCDC47, CCDC59, CCNA2, CCNB1, CCNB2, CCNE1, CCNG1, CCT8, CCZ1, CCZ1B, CD2AP, CDC20, CDC27, CDC42BPA, CDC7, CDCA8, CDH2, CDH3, CDK7, CDK8, CDS2, CENPA, CENPU, CEP43, CEP55, CEP57, CETN3, CFAP298, CFAP298-TCP10L, CHAF1A, CHEK1, CHMP2B, CHMP5, CHSY1, CIAPIN1, CKAP2, CKS1B, CKS2, CLEC2D, CLIC4, CLPX, CNOT2, CNOT7, CNTNAP2, COCH, COIL, COQ2, CREB1, CRIPTO, CRY1, CSE1L, CSNK2A1, CSRP2, CUL4A, CYRIB, DARS1, DCP2, DCPH1, DCUN1D4, DDX18, DDX3X, DDX47, DERA, DESI2, DHFR, DHX29, DKC1, DLG5, DLGAP5, DNA2, DNAJB6, DNAJC2, DNAJC9, DNMT1, DNMT3B, DPF2, DPP3, DROSHA, DSCC1, DTL, EBP, ECT2, EDRF1, EIF1AX, EIF3A, EIF4E, EIF5B, ELAC2, ELOC, ELOVL5, ELOVL6, EMC2, EMC8, ENAH, ENOPH1, ENTR1, ENY2, ERG28, ESF1, ESPL1, ESRP1, EXOSC7, EXOSC8, EXOSC9, FANCI, FASTKD1, FASTKD3, FBXO11, FBXO5, FCF1, FDFT1, FEN1, FERMT2, FRAT2, FUBP3, FXR1, G3BP1, GALNT1, GAR1, GATAD2A, GDI2, GGCT, GINS1, GINS2, GMFB, GMNN, GNL2, GNPTAB, GOLM1, GOLPH3L, GPS2, GRSF1, GSPT1, GTF2E1, GTF2H2, GTF2H2C, GTPBP8, HAT1, HCCS, HDGFL3, HEATR1, HIC2, HJURP, HK2, HMG20A, HMGB2, HMGB3, HMGCR, HMGN1, HMGN4, HMGXB4, HNRNPA0, HNRNPA1, HNRNPD, HNRNPH1, HNRNPR, HPF1, HSP90B1, HSPA14, HSPA4, HSPA8, HTATSF1, ICE1, ICE2, IDE, IDH1, IFT25, IGF2BP2, IGF2BP3, ILF3, IMPA1, INPP5F, INTS13, INTS8, IPO7, ITGB3BP, JARID2, KCNN2, KIF11, KIF14, KIF15, KIF20A, KIF20B, KIF4A, KLHL7, KNOP1, KPNA2, KPNB1, KRR1, LAPTM4B, LBR, LIN28A, LMNB1, LMNB2, LPCAT1, LRRC40, LSM14A, LSM7, LTA4H, LUC7L3, MACROH2A2, MAD2L1, MAGOH, MAP3K4, MAP4K3, MAPK6, MAPRE1, MARCHF7, MBD2, MBD4, MCM2, MCM4, MED14, MED20, MELK, MEST, METAP2, MEX3C, MFHAS1, MID1, MIS18A, MLF1, MMD, MOB4, MPHOSPH10, MRE11, MRM2, MRPL19, MRPS31, MRS2, MRTO4, MSH2, MSH6, MTERF3, MTF2, MTFR1, MTMR2, MTPAP, MYCBP, MYH10, NAA35, NAE1, NAP1L1, NASP, NAV2, NCAPG, NCAPG2, NCBP1, NCBP2, NDC1, NDUFA6, NEK2, NEMP1, NETO2, NFU1, NIF3L1, NIP7, NIPA2, NLGN4X, NLRP2, NME7, NOAZFP, NPAT, NPM1, NPM3, NR2C1, NRAS, NSL1, NSMCE4A, NUCKS1, NUDT11, NUDT15, NUDT21, NUFIP1, NUP107, NUP133, NUP153, NUP160, NUP37, NUP43, NUP50, NUP54, NUP85, NUP88, NUP93, NUSAP1, NXT2, OARD1, OBI1, ODC1, OIP5, ORC4, ORC5, ORC6, OSBPL10, OSBPL9, PAIP1, PAK1IP1, PALB2, PAPOLA, PAQR3, PARD3, PARG, PAXIP1, PCCA, PCID2, PCNA, PDCL, PDCL3, PDPN, PEDS1, PEDS1-UBE2V1, PFDN4, PGAP2, PIK3C2A, PLAA, PLEKHA5, POLA1, POLD3, POLR1C, POLR3G, POT1, PPAT, PPFIA1, PPIG, PPIH, PPM1B, PPP1CC, PPP1R12A, PPP2R1B, PPP2R5E, PRC1, PRDX3, PRKCI, PRPF40A, PRRC2C, PRUNE1, PSIP1, PSMA2, PSMA5, PSMC4, PSME4, PSMG1, PTGES3, PTP4A1, PTPRG, PTTG1, PUS7, PWP1, QKI, QTRT2, RABGGTB, RACGAP1, RAD17, RAD21, RAE1, RAI14, RALA, RAN, RANBP2, RAP2B, RAP2C, RBM12, RBM15, RBM25, RBM3, RBPMS, RCBTB1, RCHY1, RDX, RESF1, REST, REXO2, RFC3, RFWD3, RHEB, RHOT1, RIOK2, RMDN1, RMI1, RNF138, RPA1, RPE, RPL15, RPL26L1, RRAS2, RRM1, RRM2, RRP15, RRS1, RTRAF, SACM1L, SACS, SART3, SCAMP1, SEC23A, SEC23B, SEC23IP, SEH1L, SEPHS1, SEPTIN10, SFPQ, SHMT2, SHQ1, SKP2, SLC16A1, SLC25A13, SMARCA5, SMC3, SMC4, SMC6, SMN1, SMN2, SMNDC1, SMS, SNRPB2, SNRPD1, SNRPD3, SNRPE, SNRPF, SNRPG, SP3, SPAST, SPDL1, SRD5A1, SRP19, SRP72, SRPK1, SRSF1, SRSF10, SRSF11, SS18L2, SSB, STIL, STRN3, SUMO1, SYNCRIP, TACC3, TAF11, TAF2, TAF5, TARDBP, TARS1, TBCA, TBP, TBPL1, TCERG1, TCF3, TDP1, TFAM, TFB2M, TGIF2, THOC2, THUMPD1, TIGAR, TIMM44, TLK2, TMEM97, TMPO, TMX1, TNPO1, TNPO3, TOP2A, TP53, TPX2, TRIM33, TRIP13, TRMT11, TSN, TTK, TUBG1, TXNDC9, TYMS, UBA3, UBE2D1, UBE2G1, UBE2K, UBE2V1, UBR5, UGDH, UNG, USO1, USP1, USP7, USP9X, UTP14A, VRK1, WAPL, WDR41, XPOT, YARS2, YES1, YTHDF1, YTHDF2, YTHDF3, ZBTB35, ZC3H13, ZC3H15, ZCCHC8, ZFAND6, ZMPSTE24, ZMYM2, ZNF107, ZNF281, ZNF3, ZNF84, ZNF93, ZWILCH, ZWINT, ZZZ3

Column: pone.0061547.s005.xlsx-gene_list-Associated_Gene_Name
Caption: The 150 down-regulated genes were assigned 84 significantly enriched GO terms forming 35 clusters (**Table S5**)  Lists of differentially expressed genes down-regulated under in vitro conditions, including the GO terms annotation and GO term clustering. (XLSX)  Click here for additional data file
Genes (102): ACSL3, ADAMTS19, AKIRIN2, ANKFY1, APTX, ARHGAP21, ARHGAP22, ATP6AP2, ATP8B1, BIN3, BLTP1, BTBD7, BUB1B, C9orf72, CASC3, CCDC93, CFAP97, CNOT11, COP1, CTNND1, CTR9, DAB2, DCK, DENND4C, DENND5A, DLGAP5, DNAJB6, EIF2A, EPB41L2, ESCO2, ETFRF1, FAM117B, FAM174A, FAM76B, FAT1, FLNB, GTF2I, GTF3C1, HBP1, HERC1, HIPK1, JMY, KDM1A, LAMP2, LATS1, LMBRD1, LPIN2, MAD2L1, MCUB, MDN1, MED14, MED23, MTMR2, MTMR3, MYO1B, MYSM1, NEIL3, NGLY1, NUP133, OXNAD1, OXR1, PARL, PATL1, PCNX1, PIGU, RBBP6, RBM17, RCAN3, RCBTB2, RCN2, RFX7, RIF1, RMI1, RNF139, SCLT1, SEC24A, SIN3A, SMG7, SSX2IP, STAG2, STRADB, STRN4, SUPT20H, SVEP1, SYAP1, TAOK3, TAX1BP1, TBC1D32, TBL1XR1, TMEM216, TOR4A, TRIM59, TRPM6, UBE2Q1, USP15, VPS13C, VPS37A, WAC, WDFY3, WDHD1, XRN1, ZNF568

Column: pone.0061547.s005.xlsx-gene_list-Human_Ensembl_Gene_ID
Genes (142): ACADM, ACSL3, ADAMTS19, AKIRIN2, ANKFY1, APTX, ARHGAP21, ARHGAP22, ATAD2, ATAD2B, ATP2C1, ATP6AP2, ATP8B1, BIN3, BLTP1, BTBD7, BUB1B, C9orf72, CASC3, CCDC93, CCNG1, CCNI, CDC42, CFAP97, CIC, CNOT11, COP1, CTNND1, CTR9, CWC22, DAB2, DCK, DENND4C, DENND5A, DGKA, DLAT, DLGAP5, DNAJB6, DNAL4, EIF2A, EPB41L2, ESCO2, ETFA, ETFRF1, FAM117B, FAM174A, FAM76B, FAT1, FERMT2, FLNB, GK, GPX3, GTF3C1, H2AZ1, HACE1, HBP1, HERC1, HIPK1, HSPA4L, JMY, KDM1A, KIF13B, KIF3A, LAMP2, LATS1, LMBRD1, LPIN2, MAD2L1, MAPRE1, MCUB, MDN1, MED14, MED23, MFGE8, MSMO1, MTMR2, MTMR3, MYO1B, MYSM1, NEIL3, NGLY1, NUP133, OAZ1, OXNAD1, OXR1, PARL, PATL1, PCNX1, PIGU, PLAGL1, PPM1B, PSPH, RAB10, RBBP6, RBM17, RCAN3, RCBTB2, RCN2, RFX7, RIF1, RMI1, RNF139, RPL26L1, SCLT1, SEC24A, SETD1A, SIN3A, SMG7, SPAST, SPPL2A, SSX2IP, STAG2, STRADB, STRN4, SUPT20H, SVEP1, SYAP1, TAOK3, TAX1BP1, TBC1D32, TBL1XR1, TMEM216, TMX2, TOR4A, TRIM59, TRPM6, TUBA1C, UBE2G1, UBE2Q1, UBE2T, UQCRFS1, USP15, USP34, USP7, VPS13C, VPS37A, WAC, WDFY3, WDHD1, XRN1, ZFAND5, ZNF568

Column: pone.0061547.s005.xlsx-KEGG-Ubiquitin_mediated_proteolysis
Genes (5): COP1, HERC1, ID1, UBE2G1, UBE2Q1

Column: pone.0061547.s004.xlsx-RNA_splicing-Ensembl_Gene_ID
Caption: enriched GO terms overlapping between the groups were “protein catabolic process” and “RNA splicing” (**Table S4**)  Lists of differentially expressed genes annotated the GO terms “RNA splicing” and “Protein catabolic processes”. (XLSX)  Click here for additional data file
Genes (43): ARL6IP4, CDC5L, CPSF1, CWC22, ESS2, GTF2F1, HNRNPA3, HNRNPF, KHSRP, PAPOLA, PCBP2, PCF11, POLR2F, POLR2L, PPAN, PPIH, PRPF18, PRPF19, PRPF31, PRPF39, RALY, RBM17, RNPS1, SCAF11, SF3B1, SF3B2, SF3B6, SFSWAP, SMN1, SMN2, SNRPG, SNUPN, SREK1, SRSF11, SRSF9, SYNCRIP, THOC2, THOC3, TRA2A, VIRMA, WDR83, ZCCHC8, ZRANB2

Column: pone.0061547.s004.xlsx-RNA_splicing-Gene_name
Genes (42): ARL6IP4, CDC5L, CPSF1, CWC22, ESS2, GTF2F1, HNRNPA3, HNRNPF, KHSRP, PAPOLA, PCBP2, PCF11, POLR2F, POLR2L, PPAN, PPIH, PRPF18, PRPF19, PRPF31, PRPF39, RALY, RBM17, RNPS1, SCAF11, SF3B1, SF3B2, SFSWAP, SMN1, SMN2, SNRPG, SNUPN, SREK1, SRSF11, SRSF9, SYNCRIP, THOC2, THOC3, TRA2A, VIRMA, WDR83, ZCCHC8, ZRANB2

Column: pone.0061547.s004.xlsx-Protein_catabolic_processes-Ensembl_Gene_ID
Genes (57): ARIH1, ATG3, ATG4D, BUB1B, BUB3, CDCA3, COP1, DCAF1, DZIP3, ECPAS, EDEM3, ERLEC1, FBXO5, HACE1, HERC1, LRRC41, MAD2L1, MAP1LC3A, MAP1LC3B, MTOR, MYCBP2, NCSTN, NEDD8, OS9, OTUB1, PIAS1, PPP2CB, PPP2R5C, PSENEN, PSMA6, PSMB4, PSMD1, PSMD11, PSMD13, PSMD14, PSMD3, PSME1, PSME2, RAD23A, RNF123, RNF167, RNF20, SUMO2, TBL1XR1, TOPORS, UBB, UBE2C, UBE2G1, UBE2Q1, UBE2T, UBL5, UBXN6, UFM1, USP15, USP34, USP7, ZRANB1

Column: pone.0061547.s004.xlsx-Protein_catabolic_processes-Gene_name
Genes (59): ARIH1, ATG3, ATG4D, BUB1B, BUB3, CDCA3, COP1, DCAF1, DZIP3, ECPAS, EDEM3, ERLEC1, FBXO5, HACE1, HERC1, LRRC41, MAD2L1, MAP1LC3A, MAP1LC3B, MAP1LC3B2, MTOR, MYCBP2, NCSTN, NEDD8, OS9, OTUB1, PIAS1, PPP2CB, PPP2R5C, PSENEN, PSMA6, PSMB4, PSMD1, PSMD11, PSMD13, PSMD14, PSMD3, PSME1, PSME2, RAD23A, RNF123, RNF167, RNF20, SUMO2, TBL1XR1, TOPORS, UBB, UBE2C, UBE2G1, UBE2NL, UBE2Q1, UBE2T, UBL5, UBXN6, UFM1, USP15, USP34, USP7, ZRANB1

Column: pone.0061547.s008.xlsx-IV_up_4-enriched-4_enriched_up_by_ivt_at_2-cell_stage
Caption: included 19% (n = 185) of transcripts, which belonged to the 4-cell enriched category (**Table S8**)  List of differentially expressed genes up-regulated under in vitro conditions at the 2-cell stage and found as enriched first at 4-cell stage by cell stage comparison, including GO terms annotation and GO terms clustering. (XLSX)  Click here for additional data file
Genes (145): ABR, ACLY, ACOT8, AGA, AKIP1, ALDH16A1, ALG6, APAF1, ARHGEF12, ATG3, ATL2, AURKA, B2M, CCDC124, CCL19, CCND2, CDIP1, CENPC, CEP164, CHPT1, CHRDL2, CIART, CLIC2, CLK1, CNTLN, COG8, COMTD1, COPRS, COQ5, CRISPLD1, CSNK1G2, DIABLO, DNPEP, DPY30, EEA1, ELK1, EMC6, EPHB6, ERCC8, ERGIC2, EZR, FILIP1, FLAD1, FOXN3, GMFG, GNG10, GPR137, HNRNPDL, HPS5, INTS11, IQCC, IRF9, KANK3, KCNJ8, KIF23, LARS1, LIMCH1, LONP2, LOXL3, MEF2C, MIIP, MPDZ, MRPL43, MSANTD3, MSRA, MYC, NAAA, NAF1, NCAPG, NEK2, NEK6, NFE2L2, NQO1, NRG4, NSRP1, NT5DC2, NUDT2, NUDT5, NUP50, PACS1, PCSK7, PDCD5, PEAK1, PEX16, PLBD2, PLOD1, POLM, POLR3H, PPIA, PPIH, PPP2R5A, PPP2R5C, PRMT1, PRMT2IP, PRPSAP1, PSME2, PTPMT1, RABGGTB, RBM3, RC3H2, RFXAP, RHBDD2, RNF123, RNF167, RRAGA, RSF1, RUSC1, SEC63, SEMA4F, SF3B6, SFXN4, SLC27A4, SLC30A7, SLC44A2, SPAG5, SRSF9, TARBP1, TERF2, THOC3, TMEM42, TMEM87A, TP53RK, TRA2A, TRIM45, TRMT112, TSLIG3A, TSPAN11, TSPAN4, TTC13, TUBB, UNC119, UROS, USF2, USP4, VAMP4, VPS29, XTBD1, YIPF3, YKT6, ZBTB10, ZMYM4, ZNF575, ZNF706, ZNF829, ZRANB1

Column: pone.0061547.s007.xlsx-Novel_up_under_ivt-Unnamed_1
Caption: found as significantly enriched at either the 2-cell or the 4-cell stage (Figure 4B, **Table S7**)  Classification of genes differentially expressed under in vitro conditions into the groups of genes found as differentially expressed between 2- and 4-cell stages. List of novel genes found up-regulated under in vitro conditions, including GO terms and GO term clusters. (XLSX)  Click here for additional data file
Genes (356): ACADM, ACAT2, ADAM10, ADAM17, AK1, AKAP8L, AKIRIN2, ANGPTL2, ANPEP, ANXA4, ANXA5, ANXA6, APLP2, ARGLU1, ARPP19, ATF7IP, ATP1A2, ATP5MJ, ATP6V1E1, ATP6V1F, ATP9A, BANF1, BCAP31, BUD13, C6orf89, CAMK1, CAPG, CAPZB, CARS1, CASC3, CAV1, CAV2, CAVIN2, CCDC107, CCDC3, CCDC59, CCDC61, CCL2, CCNB2, CCNY, CCPG1, CD2BP2, CDK11A, CDK11B, CDO1, CEP290, CFL1, CHAF1A, CHMP6, CIB2, CMTM7, COG1, COG5, COL4A2, COL5A2, COPB2, COX6B1, CPT2, CREB3, CREB5, CSTF1, CTNNA1, CTSA, CTSH, CTSK, CXXC5, DBNL, DCAF8, DDOST, DDX21, DECR2, DEK, DHRS1, DLD, DNAJC10, DNAJC21, DTNBP1, DYNLT3, EEF1G, EFNA1, EFTUD2, EGFL7, EIF3D, EIF4A3, EIF5AL1, ELOB, ELOF1, ENO3, ENSA, EPRS1, EPS15, EXOC2, FADS3, FAM114A1, FAM117B, FAM32A, FDPS, FDXR, FEZ1, FGD1, FIBP, FKBP7, FMOD, FNDC1, FOCAD, FSAF1, FST, FUNDC2, FZR1, GALT, GAPDH, GATA6, GATC, GATM, GCHFR, GFRA3, GLRX3, GLRX5, GNL3, GORASP2, GPC6, GPR143, GRAMD1A, GRB10, GTSE1, H1-10, H2AZ2, HINT2, HMCES, HMGB1, HMGN3, HNRNPA0, HNRNPD, HNRNPH1, HRC, HSP90B1, HSPD1, HTRA1, HTRA2, HYPK, IDS, IFRD1, IFT140, IGHMBP2, IK, IL11RA, ISLR, ITM2B, JAGN1, JMY, KIF3A, KLC4, KPTN, KRTCAP2, LAMB2, LAMTOR1, LAMTOR4, LAPTM4A, LGALS9B, LGALS9C, LIN7A, LLPH, LMF1, LMO4, LONRF3, LRRC1, LUC7L, MAML1, MAP3K4, MCRS1, MDK, MDN1, MED14, MGP, MICU1, MIF, MPND, MPPED2, MRPL14, MRPS2, MRTO4, MTCH1, MYH9, MYO1B, NAA10, NADSYN1, NARS1, NAXE, NCAM1, NCAPD2, NCLN, NDUFA12, NDUFA2, NDUFB11, NDUFB7, NDUFB8, NDUFS2, NELFE, NES, NFATC2IP, NFKBIL1, NOL8, NUBP2, NUCB1, NUDCD3, NUP43, OCIAD1, P3H3, P3H4, P4HA1, P4HA3, PAM, PARD3, PARK7, PBXIP1, PCIF1, PDIA5, PDLIM3, PEAR1, PEBP1, PEPD, PES1, PFN1, PGAM1, PGBD1, PHF1, PHF11, PHGDH, PIH1D1, PITPNM1, PKD2, PKIA, PLCE1, PLEKHG2, PLLP, PLP2, PLPP3, PMEPA1, PMPCB, PNKP, PNPLA2, POLD3, POLR2I, POLR3D, POMT1, POSTN, PPA1, PPIG, PPP1CA, PRCC, PREB, PRELID1, PSMC1, PSMC2, PSMC3, PTH1R, PTP4A2, QSOX1, RAB7A, RAE1, RAI14, RANBP1, RBM5, REEP4, RNASEH2C, RNF25, ROCK2, RPL12, RPL26L1, RPL3, RPL35, RPLP2, RPN1, RPS2, RPS20, RPS8, RUVBL1, RYR2, SAFB2, SCD, SCRN2, SEC14L1, SEL1L, SEMA3D, SEMA6C, SEPTIN8, SERPING1, SF3A3, SF3B4, SIN3A, SLC25A1, SLC25A20, SLC25A5, SLC35B1, SLC7A10, SLU7, SMARCB1, SNRNP200, SNRPD3, SNX1, SPATA7, SPATS2L, SPCS3, SPPL2A, SPTAN1, SRSF7, STAT1, STUB1, SUCLG1, SUCLG2, SUGT1, SYNE1, TACC1, TALDO1, TAX1BP3, TBC1D32, TCP1, THRA, TLE1, TLN1, TMED9, TMEM98, TMSB10, TOMM34, TOP2B, TOR4A, TPM1, TRIP11, TRIR, TRMO, TSEN34, TSG101, TSPO, TTK, TUBB4B, TUBGCP2, TUT7, UBE2N, UBE4A, UBXN4, USP8, VCP, VEGFB, VKORC1, VLDLR, VPS16, VPS41, VTI1B, WDR24, WDR45, WFDC3, XPNPEP1, YME1L1, ZBTB44, ZNF672, ZW10
